Paper: PMC9329121
Gene lists read by software from the paper's tables and supplementary files (Rummagene). Names were converted to human gene symbols, whatever the organism studied; row order is not kept.

Column: 41586_2022_4972_MOESM7_ESM.xlsx-qPCR_Primers-Gene
Caption: Cells (106) were electroporated using the Lonza 4D-Nucleofector X Unit (MDA-MB-4**5**)  Supplementary Table 5
Genes (8): APOBEC3H APOBEC3C APOBEC3F APOBEC3A APOBEC3D APOBEC3B APOBEC3G HPRT1

Column: 41586_2022_4972_MOESM7_ESM.xlsx-CRISPR_Target_Sequences-Gene
Caption: Cells (106) were electroporated using the Lonza 4D-Nucleofector X Unit (MDA-MB-4**5**)  Supplementary Table 5
Genes (5): APOBEC3A UNG REV1 SMUG1 APOBEC3B
